Paper: PMC6881511
Gene lists read by software from the paper's tables and supplementary files (Rummagene). Names were converted to human gene symbols, whatever the organism studied; row order is not kept.

Column: WJG-25-6386.nxml--Gene
Caption: on a real-time PCR machine TP800 (Takara). The primer sequences are listed in Table **1**  The primers of target genesUBE2TReversePTGS2IL1BRAC2ITGA2IL1AFOSL1SOD2BMP6BCL2L1GSTO1ITGA5ENC1IL1RAPMETSOCS3PRKAR1ARPL31PPARGC1ARPL13ANQO1ABCC1RPL32GCLMFYNHMOX1SCNN1AGSTA4MAP2K6PIK3C2BGAPDH
Genes (31): NQO1 PRKAR1A FOSL1 ITGA5 ENC1 MET SOCS3 SOD2 IL1A RPL32 RPL31 FYN RAC2 PPARGC1A HMOX1 IL1B GSTA4 GSTO1 BMP6 ITGA2 PIK3C2B BCL2L1 IL1RAP GAPDH PTGS2 SCNN1A MAP2K6 UBE2T RPL13A GCLM ABCC1
